Source: Rummagene, which extracts columns of genes from supplementary tables. Genes are given as human symbols even where the study used another organism, and not in the table's order.

Genes (11): QKI, EXOC1, HSPA5, PI4K2B, WDR48, STX8, NAPG, AP3M1, PTPN6, TMEM167A, ARHGDIB
Column: 12864_2015_2351_MOESM7_ESM.docx-0-Human_Protein

Genes (183): RNF38, PARVA, FHIP2A, GFM2, CPEB3, UQCRB, ARID2, BAZ2B, PTBP2, STON1, ARRDC5, BEND6, SAP18, HSPA14, MOB4, DNAJB11, CAP1, DNAJB4, UFM1, ECH1, CREBZF, ANKRD44, HSPA8, XPA, SMS, ZNF616, CEMIP2, ERP27, SPAG9, ZKSCAN4, ROCK2, SH3RF1, SPATA31D4, RSL24D1, ELF1, ZNF451, ANKRD66, OARD1, BACH1, TMEM167A, BMI1, RHOT1, SGCB, LPAR6, SCAF4, ANAPC10, CCT8, CCDC90B, STAM2, SRP68, TMED5, FGA, ZBTB38, CD59, SPRY1, LGALS3, SLC30A1, HDAC9, QKI, IRAG1, GLUD1, PPP3R1, SIRT1, IL7R, MAGED1, VCPIP1, NAPG, BBOF1, SECISBP2L, UGDH, HSPA5, CALR3, FGFR2, DDIT3, IDO1, C9orf43, CACYBP, IFTAP, ARHGDIB, RARB, N4BP2L2, NFE2L2, IST1, AMMECR1, CALM1, DDX10, SLC15A2, SRSF5, RANBP2, PCDH1, SNTB2, CABYR, NEXN, POLR2H, SNRNP200, TMX1, SINHCAF, PALLD, PI4K2B, DCAF6, SUPT7L, YME1L1, SPOP, GORAB, DNAJC18, TCEA1, CAPZA2, TMBIM6, VDAC2, IFNAR2, PHYHIPL, WDR48, EGR1, F13A1, MED1, RBM7, PDK3, PAH, AZIN1, LYSMD1, AHCY, CENPC, HOMEZ, SPTLC1, FRS2, TNFAIP8, PHC3, DIDO1, KCNIP1, PP2D1, PEDS1, SNRPB2, TARS1, ZC3H11A, SSR2, NHLRC2, OSBPL1A, PFDN5, NUMB, TSPAN6, AKR1B1, GPBP1, ATP5ME, TMF1, IL6ST, DMGDH, EXOC1, EFCAB5, EIF1B, FMO2, BPNT2, GLOD4, AGGF1, PPP1R42, SETDB1, OXR1, TRA2B, SPACA1, PTPN6, LPGAT1, AP3M1, COMMD8, STX8, BROX, RETREG1, AP3B2, VCAM1, KIAA1549L, FILIP1, TMED10, MYG1, ZBTB44, SGIP1, IDI1, PRKAR1A, MYOF, RNF2, EPCAM, UBE2V2, KHDC1L, NRP1, PTEN, ATP6AP2
Column: 12864_2015_2351_MOESM2_ESM.xlsx-HumanPPIs-HS_gene

Genes (248): NDUFAF3, STAM2, SLC30A1, SPATA31D4, GORAB, NR1D2, LGALS3, CACYBP, ANKRD27, VIPAS39, SECISBP2L, UQCRB, KIAA1549L, SDCBP, FRS2, AP3M1, RHOT1, EIF1AD, ATP6AP2, NUMB, ZBTB38, SRP68, IFNAR2, PP2D1, SCAF4, TMEM167A, QKI, ZC3H11A, CAPZA2, IRAG1, RAB21, ZFP36L2, PHYHIPL, CCT8, VCPIP1, CCDC90B, JCHAIN, ZNF451, RSL24D1, MAGED1, PTP4A2, XPA, TRA2B, NEXN, NSUN4, VPS26C, HIPK2, RNF2, SNRNP200, GFM2, BAZ2B, GCC2, ZKSCAN4, ATP5ME, EPCAM, NAPG, ARRDC5, TXNL1, HYLS1, ZNF616, ANAPC10, TM7SF3, PDE1A, FKBP1A, IDI1, NPC2, FGFR2, SAE1, SFPQ, FN3K, COMMD8, PDK3, STON1, NHLRC2, BEND6, PRICKLE2, TMED5, MOB4, SYPL1, CENPC, PGR, AZIN1, DRAM1, BACH1, CNTN4, BMI1, CBX5, FMO2, GK, TUT7, CPEB3, BROX, STX8, OARD1, NRP1, CEMIP2, KCNIP1, UBE2V2, FHIP2A, DNAJB11, CREBZF, PANK3, UGDH, PALLD, ELF1, NUDT19, ECH1, IFTAP, C9orf43, NGLY1, RNF38, COPB1, PPP1R42, SRSF5, DMGDH, SIRT1, GLUD1, JUN, LAMA3, ZBTB2, ADGRF5, TMF1, PDHX, PTBP2, POLR2H, BPNT2, ANKRD44, PHC3, HSPA5, DCAF6, CD59, SAP18, GPBP1, ROCK2, LPAR6, EGR1, AMMECR1, DDX10, FILIP1, ZBTB44, PPP3R1, SNRPB2, N4BP2L2, OXR1, PPP2R2A, TCEA1, RETREG1, SH3RF1, FGA, FLNA, ERP27, RPL17, HSPA14, CALR3, HOMEZ, GRIA2, ANKS1B, CAB39, VCAM1, TMX1, ARHGDIB, PARVA, LPGAT1, NFE2L2, SMS, YME1L1, TARS1, SUPT7L, ANKRD66, CABYR, PPA1, RANBP2, SPOP, HDAC9, IL7R, DIDO1, TSPYL5, SPRY1, SPTLC1, LYSMD1, IST1, IDO1, SSR2, PFDN5, SPAG9, MYOF, DNAJC18, PAH, EXOC1, GSPT1, PTEN, GLOD4, RBM7, MYG1, SETDB1, F13A1, SPACA1, TMBIM6, PTPN6, ARID2, SPAG17, GNAI3, OSBPL1A, PHYH, TSPAN6, VDAC2, MED1, TNFAIP8, HSPA8, BBOF1, CALM1, LPL, SNTB2, CLCA1, ARID4B, AP3B2, SGIP1, WDR48, TOP1MT, SINHCAF, AHCY, SKIC8, KHDC1L, SGCB, TMED10, B2M, PCDH1, AKR1B1, DDIT3, CAP1, AGGF1, EIF1B, EFCAB5, CCNDBP1, UFM1, CALU, SLC15A2, C2, PRKAR1A, DNAJB4, GLYAT, ADAM2, PI4K2B, RARB, SNX6, IL6ST, PEDS1, NAA50
Column: 12864_2015_2351_MOESM2_ESM.xlsx-Human_murine_orth_PPIs-HS_gene

Paper: PMC4696196
